Gene lists read by software from the paper's tables and supplementary files (Rummagene). Names were converted to human gene symbols, whatever the organism studied; row order is not kept.

Genes (6): CD274, NCAM1, CD8A, CD68, CD163, CD4
Column: CTM2-15-e70149-s001.pdf-0-Unnamed_1

Genes (17): NRP1, PTPRC, NT5E, CD274, CD33, NCAM1, S100A9, FOXP3, CD19, CD14, CD8A, IL3RA, CCR7, IL7R, HAVCR2, CD4, ENTPD1
Column: CTM2-15-e70149-s001.pdf-1-Antibody

Paper: PMC11666332
